Paper: PMC4281037
Source: Rummagene, which extracts columns of genes from supplementary tables. Genes are given as human symbols even where the study used another organism, and not in the table's order.

Column: v1.xml-Table_1-Gene
Genes (10): AIRE, CARD9, IL12RB1, IL17F, IL17RA, IL17RC, STAT1, STAT3, TRAF3IP2, TYK2
